Paper: PMC4394050
Source: Rummagene, which extracts columns of genes from supplementary tables. Genes are given as human symbols even where the study used another organism, and not in the table's order.

Column: NIHMS627796-supplement-4.pdf-0-Unnamed_1; NIHMS627796-supplement-4.pdf-1-Unnamed_1
Caption: standard curve generated by serial dilutions of input DNA. Primers used are listed in **Supplementary Table 2**  Supplementary Table 2Primers used in this study for RT-PCR and quantitative real-time RT-PCR. Primers for CACNA1C and GAPDH are those used for quantitative PCR in this study. The rs1006737 primers are those used for high-throughput SNP genotyping of fibroblast lines
Genes (6): TBR1, MYT1L, SOX2, MAP2, SLC32A1, SLC17A7
